Paper: PMC2923092
Source: Rummagene, which extracts columns of genes from supplementary tables. Genes are given as human symbols even where the study used another organism, and not in the table's order.

Column: v1.xml-Table_2-Closest_Gene
Genes (9): GALNT18 MACROD2 STXBP6 RAC2 CRABP1 CFAP263 ESRRG ZNF532 PPARGC1B

Column: v1.xml-Table_2-AdditionalSNPs_atp_10_5
Genes (9): PRSS54 GZMB PDE6A USH2A SSTR3 EIF4G2 IREB2 FLRT3 SEC11C
